Gene lists read by software from the paper's tables and supplementary files (Rummagene). Names were converted to human gene symbols, whatever the organism studied; row order is not kept.

Genes (292): EEF2, MARK2, CDC50A, WDR18, GSDMA, ESYT1, DHCR7, RPN2, GAPDH, TXN, NDUFV1, VIM, SLC25A1, SLC25A10, TMX1, PRPF8, PCNA, NAP1L1, RUVBL1, PSMB5, FASTKD5, EI24, YWHAQ, PSMD3, PGRMC1, HNRNPH1, PRDX1, PSMA2, LMAN2, MCCC2, HSPA9, TIMMDC1, DSC1, IQGAP1, LBR, TECR, HSPA8, DDOST, RPL6, CUL3, CCT8, VDAC1, RDH11, SMC4, POF1B, COX4I1, SNRNP40, LMNA, EIF4A1, PHB2, FAF2, PSMD6, PSMA4, MCM3, LDHB, ATP5F1A, SLC25A6, EPRS1, MSH6, MOGS, NDUFS3, TNPO3, NUP62, RAB10, ATP2A2, PSMC2, TMX2, HAGH, PHGDH, DLD, GGH, MRPS9, PPP2R1A, FABP5, RPLP2, DCD, PSMB7, LMNB1, STT3B, DSC3, TCP1, NUP93, RPL12, PSMD1, LGALS7, CASP14, SLC3A2, IARS1, HADHB, RPS3, RAC3, CANX, SFXN1, TGM3, DARS1, RPL3, EFTUD2, PSMB6, S100A9, ATP1B3, EMC1, NDUFA9, ARMC6, MARK3, CAND1, COX15, PCBP2, IPO5, NUCLEOLIN, NSDHL, FANCI, EEF1G, HSPA4, SMC3, RPL18, PCCB, CSTA, VAPB, SLIRP, HNRNPF, HSPA4L, HAX1, RUVBL2, WDR5, TUBB, SCFD1, PRDX2, TIMM50, PSMC3, ATP5F1B, C1QBP, ALDH1B1, LPCAT1, HSPD1, DNAJA1, PSMB1, XPOT, TUFM, PGRMC2, GART, BLMH, ZW10, HSD17B12, MCCC1, AGK, CISD2, PIP, MAP2K2, PDHB, SURF4, DSP, PCBP1, STT3A, LCN1, SLC25A5, APMAP, USP9X, VDAC3, CCT2, MRPS23, CPD, SERPINB12, SLC25A11, CCT3, ILF2, PSMD2, BSG, IPO7, NCCRP1, VDAC2, RANGAP1, FRMD4A, CCDC47, PSMD11, PGK1, CKAP4, PSMA6, SSR1, FDFT1, CCT4, PKP1, SNRNP200, CYB5B, HSPA5, SAMHD1, TMEM33, LRRC59, IRS4, WDR5B, RPL10A, PRKAR1A, AZGP1, CALML5, GCN1, YBX1, PHF6, PC, PSMC1, PSMA1, TFRC, PRKDC, KPNA2, UQCRC1, AIFM1, ACACA, SLC25A13, EMD, ARG1, CAD, TMCO1, XPO1, CAT, SAMD9L, TUBB4B, AGPS, TUBB4A, TMED10, RPS12, ATP1A1, PSMA5, RAB7A, HSPH1, PSMB2, RCN2, TGM1, HSP90AB1, SSR4, NPM1, TM9SF2, HNRNPM, KPNB1, CKB, PHB1, ABCF2, SLC16A1, SLC1A3, SLC25A12, ENO1, DNAJA2, RPL23, SERPINB3, LTF, TMPO, PPP2R2A, PSMC4, SLC1A5, PRKCSH, TOMM22, HADHA, IMMT, NUP54, PSMB3, GGCT, SEC63, LRPPRC, GNAI3, MT-CO2, DDB1, NCLN, COPB1, UQCRC2, DEPDC7, PSMA3, ABCF1, CLCC1, FLNA, DPM1, TNPO1, HACD3, CCT5, JUP, PCCA, SMC2, CYB5R3, TPI1, HSPB1, HNRNPK, TMED9, ATP5F1C, CHCHD3, CLTC, SEC61A1, CSE1L, MRPS2, RPN1, FASN, SLC25A3, PSMC6, IPO8, DSG1, RPL31, PSMD4
Column: 41467_2024_50650_MOESM7_ESM.xlsx-Sheet1-Unnamed_1

Paper: PMC11266601
